Gene lists read by software from the paper's tables and supplementary files (Rummagene). Names were converted to human gene symbols, whatever the organism studied; row order is not kept.

Genes (137): CAV1 CXCL8 IL6 NFE2L2 PRKCA VCAM1 FOSL1 ESR2 KDR NFKBIA EGFR RELA GJA1 HK2 EGF MDM2 RB1 ADRA1A IL4 AHSA1 CRP TGFB1 E2F1 IL10 BCL2L1 EIF6 PRKACA HSF1 TNF PARP1 NR1I2 HMOX1 AHR CDKN2A ELK1 CDKN1A MMP9 GSTM1 ICAM1 CD40LG AKT1 MPO MYC IL1B CASP3 CYP1A1 AR MMP2 THBD HIF1A TOP2A STAT1 MAP2 NR3C1 CLDN4 XIAP PRSS1 BAX SOD1 PPARG HSPA5 CCNB1 NOS3 NFATC1 PIK3CG CDK1 IL2 CHEK2 GSK3B RAF1 F10 E2F2 MAPK14 FOS ADRA1D CXCL11 CCNA2 ABCA2 IL1A F3 ERBB2 SPP1 CASP9 CYP1A2 PTEN PCNA MCL1 PTPN1 KCNH2 TP53 MAPK1 NOS2 MMP1 CDK4 CHEK1 ALOX12 PGR VEGFA CHUK INSR CCL2 SERPINE1 JUN ALOX5 HSPB1 RUNX2 PTGS1 CYP1B1 CASP7 IGFBP3 CCND1 ESR1 IRF1 SULT1E1 RASSF1 MMP3 MET BCL2 ERBB3 GSTP1 IGF2 BIRC5 PON1 PLAU CTSD TYR PTGS2 CASP8 FN1 CYP3A4 IFNG ODC1 CDK2 TOP1 CYCS PRKCD NQO1
Column: medi-102-e36656.nxml--Gene
Caption: The interactions between ligands and target proteins is shown in Table **6**  Docking results of core target proteins with bioactive componentsQuercetinAKT1VEGFAJUNTNFCaspase-3

Genes (50): STAT1 FOS CCL2 IL10 PARP1 MCL1 PTGS2 HIF1A CCND1 EGF CAV1 BCL2L1 AR MYC MMP2 GSK3B CASP9 CYCS ESR1 TP53 ERBB2 TGFB1 IFNG ICAM1 CASP3 NFKBIA NOS3 PPARG AKT1 HMOX1 JUN FN1 IL4 MAPK1 IL1B RELA CDKN1A MDM2 MAPK14 VEGFA PTEN IL2 CASP8 CDK4 EGFR CDKN2A IL6 MMP9 CXCL8 TNF
Column: medi-102-e36656.nxml--Gene_name
Caption: The interactions between ligands and target proteins is shown in Table **6**  Docking results of core target proteins with bioactive componentsQuercetinAKT1VEGFAJUNTNFCaspase-3

Genes (219): MAPK14 HAS2 NCF1 MAP2 MDM2 NCOA1 ICAM1 CASP7 KCNH2 CXCL8 CDK2 BCL2L1 CHRM4 CHRNA2 APP CASP3 PON1 PKIA ALOX12 PTGS1 DPP4 DIO1 IL4 RASSF1 IGF2 HK2 CASP9 EGF GABRA2 AKT1 ESR1 CLDN4 BAX MCL1 GABRA3 PPARG NPEPPS ADRA1A TGFB1 ADRA1D SOD1 CYP1A1 PPARD RAF1 CYP1A2 BIRC5 APOD CTRB1 SCN5A IL1A CDKN1A CHEK1 PRSS1 NFATC1 CYP3A4 STAT1 TNF CHEK2 IL6 PTGS2 TEP1 FN1 PTGES CHRM2 RUNX1T1 FOS MYC NR3C1 CTSD EIF6 JUN GSTM2 VEGFA MMP1 RHO CA2 CDKN2A PRKCD ADRB2 THBD PRKCB AHSA1 CASP8 TDRD7 E2F2 PLAU INSR ESR2 CRP ACP3 RB1 CHUK CHRM3 MAPK1 NCOA2 ACHE MGAM CAV1 SLC6A4 MMP2 PIK3CG HIF1A E2F1 OPRM1 MMP9 ERBB2 ADRB1 HSF1 CHRM1 PSMD3 SELE NR3C2 AHR PPARA MET MPO MAOA GABRA1 PDE3A LTA4H HERC5 SLC2A4 TOP1 ADRA2A PRKCA IL1B FOSL1 F10 NFE2L2 CXCL2 FOSL2 COL3A1 F3 IL10 PIM1 CD40LG DCAF5 RELA PTEN SLC6A3 SPP1 RUNX2 NOS2 ALOX5 TP53 IRF1 CCNB1 GSTM1 CCL2 NR1I2 DUOX2 ODC1 TOP2A ERBB3 SULT1E1 GSTP1 BBC3 XIAP CDK4 PLAT KCNMA1 CXCL11 CXCL10 DRD1 GJA1 IL2 NQO1 AR EGFR PCNA ADH1C ABCA2 ACACA SERPINE1 F7 POR NOX5 HSPA5 MAOB VCAM1 HSPB1 KDR GSK3B PTPN1 HMOX1 EGLN1 IGFBP3 MMP3 PTGER3 CDK1 BCL2 NUF2 CCND1 NOS3 PGR HTR2A NKX3-1 RXRA CYCS XDH PARP1 IFNG CHRNA7 SLC6A2 NR1I3 CYP1B1 ADCY2 TYR PCOLCE ELK1 PRKACA CCNA2 GABRA5 PYGM COL19A1 NFKBIA ADRA1B FABP5 RASA1
Column: medi-102-e36656-s002.docx-0-Gene_Symbol

Paper: PMC10735072
